Source: Rummagene, which extracts columns of genes from supplementary tables. Genes are given as human symbols even where the study used another organism, and not in the table's order.

Genes (18): ABLIM1 ARHGEF15 CD82 CNN3 CXCL12 EPAS1 GDE1 GPX1 KLF6 MEOX2 PLD1 PTEN TFRC TMOD1 TRAF5 TSPAN33 UCP2 VIM
Column: ijms-26-07633.nxml-Table_2-Gene_ID

Paper: PMC12347917
